Source: Rummagene, which extracts columns of genes from supplementary tables. Genes are given as human symbols even where the study used another organism, and not in the table's order.

Genes (7): CCL2 CCL5 CD274 CD47 CSF1 CSF1R LILRB1
Column: fonc-10-00188.nxml--Target_site
Caption: Macrophages Targeting Therapy (**Table 1**)  Macrophages targeting therapiesCCL2CCL5CSF1RCSF1PI3KPD-L1PD-1CD47SIRPαLILRB1MacrophagesM2 macrophages

Paper: PMC7052362
